Gene lists read by software from the paper's tables and supplementary files (Rummagene). Names were converted to human gene symbols, whatever the organism studied; row order is not kept.

Genes (9): CXCL10 CCL5 IL13 IL9 CALCA IL5 IL4 IL17A IL10
Column: srep46166.nxml--Cytokines_Chemokines_pg_ml_SEM
Caption: and chemokines in the lung, and TAS2R agonists inhibited this induction to different degrees (**Table 2**)  BALF Cytokines and chemokines release in prophylactic modelsAllergen - HDMSaline controlIL-4IL-5IL-9IL-13IL-17IL-10EotaxinKCTNF-αIP-10RANTES

Paper: PMC5387415
